Paper: PMC3496113
Source: Rummagene, which extracts columns of genes from supplementary tables. Genes are given as human symbols even where the study used another organism, and not in the table's order.

Column: bcr3065.nxml--Cadherin
Caption: classify them into type I, type II, and type III or atypical cadherins (Figure **1**)  Identification and description of cadherins present in the mammary gland and altered in breast cancerCDH1CDH2CDH3CDH4CDH5CDH11CDH13CDH15FAT4PCDH8PCDH10DSG2DSC3
Genes (13): CDH1, CDH11, CDH13, CDH15, CDH2, CDH3, CDH4, CDH5, DSC3, DSG2, FAT4, PCDH10, PCDH8
